Paper: PMC6989687
Gene lists read by software from the paper's tables and supplementary files (Rummagene). Names were converted to human gene symbols, whatever the organism studied; row order is not kept.

Column: 41467_2019_14171_MOESM6_ESM.xlsx-Log2ex_data-ID
Caption: we analysed the expression of 95 genes associated with both endothelial and haematopoietic cell types**2**  Supplementary Data 2
Genes (94): ACTA2 FBN1 SMAD9 ENG LGR5 MYOM1 PALLD ACVRL1 SASH1 SAMD4A SMAD7 ATP2A3 SMAD3 TAL1 MEIS2 BMPR1A MET ITGB3 DPYSL3 CDH5 UPP1 FLRT2 KIT TGFB1 PLCD1 SMAD1 ACVR2A NPR1 CTNNB1 SNAI1 SMAD6 TEK MPO GATA1 SPI1 FMO1 NOTCH1 GFI1B ESAM RAMP2 ITGAM PPIA TGFBR1 GDPD5 PABIR2 EPS8 RUNX1 SERPINE1 PCDH12 PTPRB COL4A2 FLI1 GRIA4 MYB SMAD4 TGFB2 KDR LMO2 EPOR GATA2 PTPRM ACVR1B BMP4 SHE PPP1R16B SNAI2 ADGRG6 TGFBR2 SMAD5 ACVR2B LAT SMAD2 COL4A5 ACVR1 ENPP1 TGFB3 SOX7 ITGA2B PDZD2 ERG EPO ADCY4 CLDN5 CACNA2D1 LAD1 THPO PTPRC DCAF12L1 SLA PECAM1 BMPR2 GFI1 LYL1 CDH2

Column: 41467_2019_14171_MOESM13_ESM.xlsx-log2ex_data-ID; 41467_2019_14171_MOESM8_ESM.xlsx-log2ex_data-ID
Caption: Runx1 loss of function on the different CD44+ cells. Using a Runx1 knockout mouse model3**9**  Supplementary Data 9
Genes (54): CDH2 TAL1 ACVRL1 COL4A2 ERG CDH5 CD44 ADGRG6 COL4A5 SNAI1 SERPINF1 GATA2 TEK RUNX1 PPIA FBN1 PECAM1 SPI1 SMAD2 KIT GFI1 ATP2A3 GFI1B ITGAM BMP4 MYB CD47 NOTCH1 PTPRB SMAD7 RAMP2 SMAD6 ACTA2 PLA2G4A ITGB3 FLI1 ALOX5AP HMMR EMB ESAM TGFB1 MEIS2 CORO1A EPOR KDR PCDH12 ITGA2B GATA1 LGALS9 CXCL12 PTPRC LMO2 SLA SMAD3
